Gene lists read by software from the paper's tables and supplementary files (Rummagene). Names were converted to human gene symbols, whatever the organism studied; row order is not kept.

Genes (36): APOA4, FXYD2, FGB, CLU, B2M, HBA2, RBP4, PRKAG3, COL1A2, COL25A1, COL4A3, COL6A1, COL5A2, KMT2B, POTEF, COL3A1, SERPINA1, CD99, MUC1, COL16A1, COL1A1, GSN, OGN, UMOD, S100A7, S100A9, CNBD1, COL4A1, FGA, CSTB, EMILIN1, COL9A3, BCLAF1, COL9A1, COL2A1, MRS2
Column: oncotarget-06-34106-s003.xls-Table_S2-Unnamed_14
Caption: peptides were significantly correlated to age in individuals with CVD, CKD and DM, respectively (**Supplemental Table 2**)

Genes (32): CTSL, F2, MMP20, MEP1A, HPN, MMP9, KLK5, GZMA, PLG, MMP8, CAPN1, ADAMTS4, KLK6, MMP7, CTSK, GZMB, CASP1, CAPN2, TMPRSS7, PREP, PGA3, MME, KLK2, ADAMTS5, MEP1B, CTSS, TPP1, MMP12, MMP14, KLK4, MMP13, MMP25
Column: oncotarget-06-34106-s004.xls-Table_S3-Gene_symbol
Caption: showed a significant correlation of their predicted activity with age in the healthy group (**Supplemental Table 3**)

Genes (36): COL1A1, S100A9, KMT2B, PRKAG3, COL1A2, COL9A3, COL4A3, COL25A1, POTEF, CSTB, BCLAF1, MUC1, SERPINA1, APOA4, RBP4, HBA2, COL3A1, OGN, COL5A2, UMOD, GSN, CNBD1, S100A7, COL2A1, COL4A1, EMILIN1, COL9A2, FGB, COL6A1, B2M, COL9A1, MRS2, FXYD2, FGA, COL16A1, CLU
Column: oncotarget-06-34106-s002.xls-Table_S1-Unnamed_7
Caption: age performed in the healthy peptidomes identified 116 significantly ageing-associated peptides (p ≤ 0.05) (**Supplemental Table 1**)

Paper: PMC4741439
